Paper: PMC11825950
Source: Rummagene, which extracts columns of genes from supplementary tables. Genes are given as human symbols even where the study used another organism, and not in the table's order.

Column: 41467_2025_56568_MOESM6_ESM.xlsx-Figure_1d-Cosmic_gene
Genes (384): RNF213, CLIP1, KAT7, FCRL4, FAM47C, TPM4, DCAF12L2, NSD3, A1CF, ELK4, CD79B, SRC, MB21D2, MLLT11, IDH1, ALK, DDX6, RET, PPFIBP1, P2RY8, ATF1, LMNA, VTI1A, PDCD1LG2, STAT6, XPO1, VAV1, NSD2, TRIM27, JUN, ERC1, TPR, FLT3, MDM2, MYH11, CNTRL, MNX1, ITK, RGPD3, RABEP1, SKI, KIF5B, SHTN1, AFF3, MAML2, RBM15, WDCP, CTNNA2, PIK3CA, PSIP1, SEPTIN5, BCL9, CD28, PDGFRA, NUP98, CHIC2, NACA, MET, CDK6, RARA, FLT4, MAF, MYCN, MLLT6, SGK1, CACNA1D, ABL1, TAF15, HOXC11, KDSR, NONO, CHST11, PLCG1, REL, H3-3B, PRRX1, PAX8, LMO2, TNFRSF17, BCL7A, COL2A1, COL3A1, DDX5, NRAS, ETV1, TCF7L2, IL2, BRAF, CTNNB1, LASP1, RAC1, FGFR2, PRPF40B, U2AF1, HOXA13, ALDH2, PDGFRB, FAM135B, NIN, MSN, MECOM, ACVR1, CRTC3, HIP1, PWWP2A, ANK1, MAPK1, ACSL3, SSX4, GMPS, SH3GL1, ASPSCR1, DDR2, GLI1, POU5F1, AKT1, FGFR1, CCR7, WAS, ETV4, LPP, JAK3, BIRC6, NTRK3, FLNA, NCOA2, OLIG2, PRKACA, HOXC13, TFPT, PCBP1, DEK, NT5C2, ARHGAP5, MLLT3, H3-3A, HNRNPA2B1, CRLF2, SRGAP3, LYL1, HOOK3, TAL1, STAT3, PAX3, PMS1, TCF12, PBX1, CEP43, MALT1, CD79A, NFIB, NSD1, CCR4, KIAA1549, SLC45A3, CXCR4, OMD, KIT, AKAP9, EGFR, FKBP9, IL7R, AFDN, TOP1, SOX2, FEV, THRAP3, FGFR3, MITF, FLI1, CYP2C8, EIF1AX, JAZF1, FGFR4, FUBP1, EZR, MAP2K1, CCND1, IDH2, IL21R, AFF4, SSX1, NBEA, GAS7, SEPTIN9, MYOD1, USP6, POU2AF1, ZNF384, LIFR, FAT3, EML4, MSI2, CSF1R, GNAS, TCL1A, PLAG1, CTNND2, SRSF2, RSPO3, CEP89, USP8, CYSLTR2, CHD4, HRAS, PIM1, ZNF479, DCTN1, PDGFB, ECT2L, GNA11, BRD4, BCR, GRM3, ERBB3, AKT3, SS18, KCNJ5, HOXD11, CSF3R, HSP90AA1, EIF4A2, CRNKL1, MUC1, SMO, DDIT3, PRCC, SDC4, KDR, ROS1, CCNE1, HOXD13, ERG, CALR, CLP1, KRAS, PCM1, RAP1GDS1, TFRC, SYK, SALL4, HIF1A, TEC, AFF1, COX6C, MLLT1, ARAF, RAF1, LSM14A, CD74, ERBB2, CREB1, KTN1, GNAQ, ZEB1, WWTR1, FOXR1, S100A7, AKT2, H4C9, HERPUD1, NUP214, ATIC, TFE3, MTCP1, FNBP1, EPHA7, PRDM16, TNC, BCL2, TLX1, DCC, PDE4DIP, HEY1, PTPN11, MN1, MAP2K2, SPECC1, MYD88, PICALM, TSHR, MTOR, ABL2, CTNND1, NFATC2, DNAJB1, H3C2, BMP5, GATA2, CANT1, BCLAF1, ISX, IL6ST, CHCHD7, BCL2L12, TRIP11, NUMA1, ZCCHC8, TFG, MPL, PAFAH1B2, HLA-A, AR, PRKCB, SF3B1, HMGA1, CCND2, JAK2, FIP1L1, FSTL3, NPM1, BRD3, SEPTIN6, STIL, LHFPL6, ZNF521, RALGDS, MAFB, BCL3, BCL6, TMPRSS2, PIK3CB, CDH17, MDM4, MUC16, CDK4, CREB3L2, NR4A3, TRRAP, KLK2, LCP1, SS18L1, MUC4, MLLT10, CCND3, KAT6A, MYB, TLX3, SET, FOXA1, DGCR8, PAX7, HMGA2, NCKIPSD, ITGAV, SND1, EWSR1, KDM5A, COL1A1, MYC, PREX2, GOPC, EPHA3, BCL11A, SSX2, NCOA1, SRSF3, FAM131B, LMO1, RGS7, TCEA1, FOXP1, CRTC1, PPM1D, ETV5, FCGR2B, RPN1, TFEB, CD209, HSP90AB1, CARD11, ELN, STRN, HLF, TAL2, SETBP1, IKBKB, ACSL6, ZNF429, LCK, GOLGA5, CNBD1, MYO5A, GPHN

Column: 41467_2025_56568_MOESM6_ESM.xlsx-Figure_6c-Unnamed_0
Genes (114): GMEB1, NFATC2, TBX21, NFATC1, SOX15, MAX, TCF7L1, MNT, SOX3, SP2, ETV2, MECOM, ERG, NR2E3, ZIC3, ZFX, ESRRB, ELF4, GATA1, ONECUT2, ZNF140, KLF10, SOHLH2, GATA2, TFAP2B, FOSL2, INSM1, EN1, KLF17, EN2, THAP11, CTCFL, FOXG1, MAFF, ZNF740, MAFK, GATA3, GRHL1, NPAS2, ZNF682, FOXL2, ZNF341, BACH2, GFI1, HOXB2, TEAD1, TEAD2, TEAD3, IRF9, FOXP1, RELA, PLAGL2, ESR2, SREBF1, MAFB, GATA5, TBX18, TBX20, ELK1, TBX2, OSR1, ETS2, ZNF317, FOXK2, ZNF16, GRHL2, ZNF143, EGR1, ZIC1, NFE2, PLAGL1, GATA4, GLI3, NRL, GBX2, HES5, GLI2, LHX8, ELK4, REL, MAZ, HOXB6, LHX1, HOXA7, EOMES, ZIC4, EGR4, KLF2, TFAP2C, FOXB1, FOXO1, MSX1, GBX1, NFE2L1, ETS1, HESX1, KLF5, TCF7, IRF4, FOXA1, EGR2, TFAP2E, FLI1, GLIS3, FOXF1, KLF15, TBX4, ZFP42, IRF2, HES7, TBR1, MYF6, SPDEF, BARX1
